Paper: PMC11488157
Source: Rummagene, which extracts columns of genes from supplementary tables. Genes are given as human symbols even where the study used another organism, and not in the table's order.

Column: NIHMS2025370-supplement-2.csv--Gene
Genes (408): CATSPERB GABRR2 GRIN2D KCNH7 ZACN TPCN1 CATSPERZ TRPM1 CATSPER4 GABRD GRIA2 SEMA3F CLCN1 TRPC7 GABRA1 KCNH8 KRT10 CACNA1H SCN3A RYR2 CPLX1 GJA8 CATSPER1 CLIC3 CACNG1 SCN11A KRT27 LRRC8A KCNK10 SCNN1B KCNB2 DPP6 CLIC1 KCNK2 GABRG3 MCOLN2 VAMP1 TRPM8 KRT12 KCNK12 KCNJ15 GJA5 NALCN ANO7 GRIK2 IFFO1 KCNV1 CHRNA6 SCN1A MCOLN1 KCNQ5 CLCN2 KCNU1 SYT2 CACNB2 CLCN7 SEMA5B SEMA3G KCNE5 KCNIP1 KCNQ4 KRT26 KRT36 PRPH KCNC3 GRIK5 KCNQ2 SEMA4G AQP4 PKD2L2 KCNS2 AQP3 GJA4 CHRNE GRIK1 KCNN4 KCNJ1 ASIC2 KRT34 SEMA6B KRT73 GJD4 GRIN1 TRPM7 CHRNA10 DES KRT35 SCN10A KCNK6 VDAC2 GRIN2C MCOLN3 GABRG1 TRPC6 CACNA1G KRT4 SEMA3E CNGA4 KRT75 KRT33A KRT82 LMNB2 ITPR3 KCNN2 CACNB3 KCNA10 PKD2L1 KRT222 KRT32 TRPC5 KRT28 SYNC TRPM6 KRT80 CLCNKB VIM ANO4 KRT3 GLRA2 LRRC8E KRT77 GLRA3 SEMA3B P2RX6 TRPM5 PVALB CHRNA2 MIP CACNA1E NEFH SEMA4A HTR3E P2RX3 P2RX2 KCNJ13 KCNH2 SEMA4D BEST3 GJB4 SCN9A CACNB4 CACNA1C GABRP TRPM3 BEST4 TRPV4 KCNE2 SEMA3D GJB3 KCNH3 KCNJ8 KCNC4 TRPV5 AQP2 TPCN2 SCNN1G KCND3 GJB2 ASIC3 LMNB1 SEMA4C TRPV6 AQP5 KCNV2 ASIC1 KCNG1 CLIC6 GJA3 GJC2 KCNK18 GABRA2 KCNQ1 LRRC8B SEMA6A SEMA6D KCNH5 KCNH4 HCN1 KRT81 AQP10 TRPV2 ANO5 KCNK5 HTR3C GRIK4 KCNE3 ASIC4 P2RX1 NES KCNMA1 SEMA6C CATSPERG CACNG2 HCN3 GRID1 CACNA2D4 TRPM2 ANO1 HCN2 KCNJ4 KCNA1 KCNJ6 ITPR2 GABRG2 SCN2B KCNJ9 GABRA6 KRT84 KRT9 GLRA1 PEX5L KCND1 SCN4B SCN2A RYR1 KCNG3 KRT25 TRPV3 HVCN1 KCNJ10 KRT78 KCNA7 CFTR HTR3D TRPA1 SCNN1A GRIA1 TRPC1 GJB7 CHRNB1 ANO3 KCNN1 GJD3 NEFM CLCN4 KCNK17 KCNG4 CACNG6 GABRR1 KCNJ16 ANO9 SEMA3A GABRB2 HCN4 KCNK4 TRPC3 KRT2 CACNA1S GJD2 IFFO2 ANO10 BEST2 RYR3 GABRE TRPC4 KCNQ3 KCNK13 HTR3B CATSPERE GJA10 GABRR3 GABRA5 GRIN3B KCNAB2 KRT74 GRIA4 KRT31 KRT5 KCNC1 CLCN5 KCNJ14 CACNG5 KCNAB1 KCNJ2 CNGA2 CATSPER3 GABRQ KCNA6 P2RX4 SEMA5A KCNB1 KCNJ5 KCNS3 KRT7 SYNM GJA1 CHRNA1 CACNG7 KRT79 BSND KCNC2 GLRB KCNA2 VDAC3 CNGB3 GRIA3 GJC3 HTR3A AQP11 CACNA1F CLIC4 KCNAB3 KRT38 KRT40 BFSP1 AQP9 CLIC5 KCNH1 GRIK3 CHRNB2 KRT23 ITPR1 CHRNG CACNA2D1 CNGA1 TRPV1 KCNK16 CLIC2 KCNIP3 CHRNB3 KRT1 LMNA SCN4A KCNJ3 KCNK7 CHRNA3 KCNK3 GABRB3 KRT33B GRIN3A CNGA3 KCNIP2 P2RX7 CACNA2D2 SEMA7A CHRNA5 CACNG3 KCNS1 KRT19 KRT16 KCNIP4 KRT24 KCNA4 CLCN6 CLCN3 ANO8 KCNK1 KCNH6 ANO6 SCN1B GFAP AQP8 DPP10 CACNA1I CACNA1A GRID2 SCNN1D PKD2 CHRNB4 KRT76 GJC1 SCN5A GRIN2B KCNA3 KCNG2 KCNK9 AQP6 KRT71 KCNA5 NEFL KRT20 SCN8A KRT86 CACNA2D3 KCNN3 BFSP2 KCND2 SEMA4F SEMA4B GJB6 GABRA3 SEMA3C CACNA1D GJB5 BEST1 CACNB1 CHRNA7 LRRC8C SCN3B GJB1 CHRNA9 CHRND LRRC8D CACNG8 VDAC1 KCNT1 ASIC5 GABRA4 KCNE4 KRT85 TRPM4 KRT39 KCNT2 CACNA1B GRIN2A KRT37 KRT18 INA
